Gene lists read by software from the paper's tables and supplementary files (Rummagene). Names were converted to human gene symbols, whatever the organism studied; row order is not kept.

Genes (936): GALNT4, EFHD1, ECHDC1, PYCARD, GPC3, BICRA, PAPLN, KBTBD3, DIP2C, PARD3, TDRD7, FAM13B, PTPRZ1, NOB1, MCRIP2, C1QL3, JUN, RPP25, ZNF585A, PTPRR, KDM5B, PPP1R3A, CA4, C1QTNF5, WDR49, CD40, ARHGEF33, SLC8A3, LIN28B, TJAP1, IRF4, DNM3, SELP, TREH, TMEM256, GABRP, ZNF654, PRUNE1, APOB, SERHL2, RPL36A, STARD5, PDE11A, GRAMD2A, GPR143, UQCC1, ARRB2, RPL4, BEST4, ASTL, SETD7, MYO5A, UNC13B, NES, MYBL2, VSTM2A, ETFRF1, CSMD3, RPL32, CYTH4, PAPPA, TMEM82, PLEK, RBM8A, XYLT1, PDZK1, NAT16, ATP2B3, SLC17A7, FECH, RACK1, WDFY1, LPCAT1, ZNF16, SRBD1, NCAPD3, GRM3, CYB561, BUD23, CDK15, LITAF, IVD, HOXD12, FNBP4, RPL22L1, PLA2G1B, CCDC125, TUBE1, LDLR, GTPBP6, OPN1LW, IDE, DPYS, PRRC2B, NAXD, TLCD5, EBAG9, KCNK10, COL9A3, SPCS3, MT-CO3, FBXO33, PTGIS, EIF5A, ORMDL3, ANGPTL2, SULT1C4, GPM6A, IL17RA, WIPI1, FBXO7, ADO, RIPK4, HMGXB3, NLRP12, BCCIP, ZBTB49, MYO3B, SLC45A3, TSTD1, FGL1, R3HDM2, RBCK1, YRDC, TMEM230, RSBN1, TSPAN17, TESC, TRIM25, TMEM101, MDGA2, HECA, UVSSA, PLPPR4, LRRN4, ADPRH, ORC5, EIF2AK2, SYCP1, DDX21, YPEL5, DCTN1, TMX3, SALL2, RPS16, HPRT1, PLEKHN1, SLC6A20, LHCGR, NLRC3, DDX56, MAP3K3, VBP1, TARS3, RFESD, FOS, CASP10, RPS3, IBTK, VWA5B1, STC1, ENDOG, SLC35A4, TRAPPC14, CNTNAP4, NHSL1, ALPK3, MND1, DSE, RPL35, ABCA12, MSMO1, RPL37A, EVPL, EDEM3, RPL38, SARS1, DRC11, CCSAP, KCNB1, PDF, COL24A1, PLAC8, KLHL5, PKD1, BNIPL, EEA1, TANC2, HMMR, ZFAND6, TRPV1, RPL19, TRMT2A, KLHDC4, HEATR1, UBE2J2, HCN4, ALDH18A1, LRP2, WBP1L, BCKDHB, CSPG4, SYNPO2, TAF9, BIRC5, KCNK16, TMOD1, PHF1, ADAMTS12, MXRA7, ZNF638, GMPR2, C11orf96, DDX43, ZNF287, RASA1, RPL27, C21orf91, RPS24, PIP4K2A, OSBPL6, PRKCD, NPEPL1, UBAP2, PCOLCE, RPL10, RHBDL3, FRZB, CALM2, ARPIN, RPL22, DUS3L, BAG1, ANKRD66, GLT8D2, HGFAC, ROBO2, FTSJ3, LPAR4, NECTIN3, VAMP1, EXOSC7, PITPNB, RPL21, FERMT2, ARTN, RAB3B, ATAD5, H2AZ1, RPL24, COPZ1, RPS21, FOXK2, BBS9, RPLP0, MRPL51, KCNH4, NOA1, MTMR11, EEF2, NOC2L, GPATCH4, COX6B1, SH2D1B, LDHB, EBNA1BP2, FCHSD1, IGFBP5, KDELR2, DHX16, LRFN1, RGS3, OGFR, MAD2L1, SLC41A2, TNNI2, KCNK13, PNKP, WDSUB1, METTL3, OPRK1, RPL17, DENND5B, RNF170, CLPTM1L, ASPM, PIM1, DBI, ATOSB, BMP1, USP4, SPSB4, TARS1, TXLNG, TNRC6B, ADGRV1, NOTCH1, TMEM200A, KIF3B, CALU, ATF7, RFX7, TNNI1, EEF1G, CAPN8, USP20, RPL26, PPDPF, RADIL, AFG2B, NID1, RPL28, SLC35G2, KDM4C, SLC7A4, KMT2E, GTF2A1L, RPS14, EEF1B2, NOP56, DCPS, TAT, ABHD3, KNTC1, MCM8, SHBG, KDR, E2F6, F13A1, GABBR2, RPS11, ADGRA1, RPS10, POLR3E, RSL24D1, CFAP43, UBE2G1, TRIM39, CD63, RPL18A, PMF1, FIP1L1, RPS4X, DNAH6, UBE2T, UGP2, HNRNPM, VGLL3, GPHN, SUV39H1, STRA6, ESF1, SEC14L2, MTUS1, UACA, ETFBKMT, TFAP4, SLC7A2, SLC16A6, RPS19, PCMTD2, RARB, ZNF462, GPR139, AARS2, KIT, GJA3, USP3, RPS26, PHACTR3, BMI1, CDC42, PANX1, FAM185A, TTC5, KIF3A, RPL36, LIG3, PCCA, RPL8, RACGAP1, RASGRP3, WNT7A, ZNF395, WDR53, ACIN1, CDK14, MKRN2, BHLHE40, PWWP2A, OCM, MICU3, EGLN3, FAM50A, ARIH1, CRYBB3, CCDC197, CLPTM1, RPL35A, CCT8, ABCG2, SLC18B1, RNF182, H2AC1, DDR2, LRRC32, ARHGAP40, EIF3K, FGFR2, PDE6C, R3HDM1, OVCH2, ARR3, ASIP, RPS27L, STOML1, KLHL38, CABP7, FRRS1, KLHL10, TIMM9, ADAR, BAHD1, LHFPL3, CIC, CCDC124, TJP2, RPS25, RSPH3, CCNE2, B2M, MAOA, USP25, WDFY3, TUBA1B, SLC25A44, GLTP, DNAI3, MMP15, CDKN1C, PPP3CA, ENDOD1, MCCC2, KLF4, SEBOX, TAB3, CCDC89, CEP85L, MPI, SIX3, NALF1, CFAP97, VWDE, DEPDC4, CPSF6, AQP1, B3GNT7, DHRSX, PATZ1, ASCL5, RNF175, ST6GALNAC2, SBK1, RPLP2, SENP8, BRD4, RPL14, CHRNB2, SLC37A4, ESRRG, CENPS, MIOS, TENT5C, PXMP2, GPR160, ASIC2, TMEM17, DLL4, NAA10, HES1, IL6ST, NEFH, CMYA5, STPG2, LPIN1, DNAI1, ABHD11, ARHGEF10L, P4HA1, SNX15, UBA52, SMOC2, TSKU, SEPTIN5, ZNF804A, DUOX1, CNTNAP5, SVIL, CNGA3, TMEM145, HNRNPLL, STIM1, PASK, C12orf43, MCAM, EDNRA, RPL5, SLC2A1, PELP1, CCT2, GRM4, IPO11, METRNL, WNT10B, CSAD, FAM13A, ANOS1, ADAMTS3, TTC31, RAB11FIP1, DNAJC1, HEPACAM, YY1, NMD3, OPA1, ZDHHC3, RELCH, ACTA2, C3, DOLPP1, NADK2, TK1, RPL29, RBP1, SDS, SCML2, PPP6R2, HYDIN, GDA, KLF9, ZMAT4, ETHE1, RAB34, CCDC102A, APAF1, SDF4, DNAH3, TENM3, NFIL3, GPR37, LRP6, PGM2L1, RPL23A, FRYL, STC2, BUB1B, NDRG3, BOK, TMPRSS4, NUP133, NKX3-2, SLC2A12, ANTXR1, LGALSL, RPS3A, ZFP2, NEFM, EIF2AK3, CEMIP2, PDCD4, FES, LRRC4C, TMEM200B, NCS1, USF2, EIF2A, PACRG, MCF2L, CD99L2, PAPOLG, MTHFD2, NOXO1, DERA, CALD1, TECPR1, ADCK2, HDAC2, NAA50, MYT1L, SLC22A4, SERBP1, SIX4, MYH10, SULT2B1, CDC73, RBBP6, MXRA5, CHST12, MACROH2A2, CDIP1, HUNK, DCK, RPL9, ASAP2, IK, B4GALT6, POLR1B, LSAMP, RPS23, ARFGEF1, MECR, DAO, KRT18, TRPM1, EIF3A, MORN3, KCNIP3, C9orf78, PLAU, RPTOR, DTX3, LDLRAP1, BPTF, PDE3A, CLIC5, ADAMTSL3, IGLL5, TBL1XR1, RPS28, SLC26A6, NEMF, ATL1, BCAN, BTF3, UBE2V2, RPS15, UBE2W, BOLA1, DNAH7, RAD9B, CIT, RPL18, SYCP2, DYNC1I1, MMP17, RPS6, MRC1, GRM5, PFKFB4, TNFRSF11B, NACC1, EIF3F, AATF, BIN1, ATAD1, STAG2, TAPBPL, CYP3A4, CASR, GTPBP4, PRPF18, GDPD5, IHO1, CHRNA9, CEP152, URB1, DBF4, REM2, OLFM1, HORMAD1, RPS27A, LMAN2L, NBR1, AGPS, PLB1, RP1L1, DENND2A, INTS15, ADAMTS13, INA, LRPPRC, CANX, MMP13, VEGFC, RPS6KB1, SLC22A7, RPL7, USPL1, ATAT1, C8orf76, PPP1R3C, LAMTOR1, SLC49A3, SLC26A2, WDR54, STX12, PSTPIP1, UTS2R, DNAJB14, PHACTR4, HLF, AK6, BECN1, GRIN1, RAB7A, OPN5, NSUN5, CHAF1B, APLNR, CCNB1IP1, MBD2, PPRC1, DCXR, NTMT2, GBE1, UBE2D3, TMEM35A, SLC4A11, RRM2, RPS13, DRD5, KAZN, ATP2A1, AMH, ZNF160, ARHGAP19, SURF2, NAT10, STMN1, ZRANB2, NUGGC, ARHGEF3, DIP2A, EOMES, MLLT6, RPL7A, UTP4, RTN4IP1, CSRP3, SRP68, RIOK2, STMP1, UCN3, LMTK1, MEF2A, RPL12, GRIP1, POLR3B, EXOSC5, DNAH10, ACOT11, NT5C1A, LHPP, TAF3, FANCB, MYO9B, MS4A4A, LRRC39, SLC25A15, ZNF879, CFI, TEX47, IPO7, MYO18B, DYNLT3, NOLC1, MUC13, TP53I11, HOXA3, PCDH10, MRPS9, CSTB, KDM2A, CCR7, HYPK, TRIM46, GUCA1A, MRPL35, SPART, STX8, CREB1, EIF4G1, CRACR2A, RNF31, DPYSL3, SUSD3, PKM, TBCE, SIRAL1, IL1RAPL2, VSX1, ACAN, EDN1, TCF7L2, EEF1D, MIDEAS, ELP1, MAMDC4, SEC24B, RAD17, SLC8A1, HSPB1, PFKL, IGSF10, SHPK, COL11A2, FFAR4, RPS9, UBXN6, SLC66A2, CEP162, HSP90AB1, GRTP1, PLCB4, DARS1, HDAC11, ATG16L2, ZNF341, ANXA13, TUBA1C, CREB3L3, SPAG6, PAN2, PCDHGA5, NSMCE1, NDUFAF2, MUC2, ARL3, KCTD6, PLTP, GLCCI1, KIAA2013, KLF15, RPS15A, APOL3, CYP2J2, RPL39, MYBPC2, ABLIM1, FAXDC2, DDIT4L, DPYSL5, GFRA2, PRRT2, RNF41, PECR, PTK2B, POLR1A, RPL6, PRR12, CHD9, MAP3K10, FUT9, TUBB, MOGAT2, CDK2, BAG4, TSEN2, YTHDC1, SMC1A, ACO2, KIF5A, CD79B, HNRNPA0, CLDN4, NUBPL, TMPO, TSPEAR, EIF4E3, EIF4EBP1, SH3GLB2, NET1, PRKCA, EIF3H, MAP6, ACE2, SERF2, MSL1, ERO1A, SUN2, SCAF11, TOMM40L, DVL3, NOP58, RPL37, OTC, THSD7A, ANO9, SLC37A1, ZBTB12, TNNT3, TTC39B, CGAS, DUSP5, CFAP298, HSPA8, RPS27, STK36, SLC6A15, ADGRF5, FHOD3, TTI2, MFSD2A, CPSF3, OGFOD1, CEL, SLC27A2, RPL34, PRKCH, UBE2E2, NRAP, THUMPD3, UBE3D, PRMT2IP, CACNG7, MOCOS, TRIM16, EFR3B, SCRN2, PATL1, TRMT1, SMC4, MSMP, SHISA4, NRBF2, COXFA4, PTPRN, PHLDB3, CIROZ, WDR6, NRG1, PROM1, RBM19, ZCCHC9, TSC1, CCKAR
Column: Table3.xlsx-rFsh_vs_saline-Gene_Symbol_Hsap

Genes (1750): JAM3, SLC25A30, OPN5, LAMB4, AGPS, SRSF7, SYNE2, GTF2F2, UBC, LRRC49, BOK, RNFT2, CNTN4, CDC123, MFN2, COG4, ATP11C, VWA7, PATL2, TOM1, EDEM1, PPP1R37, PSD2, RAVER2, AP3S1, SESN2, BAZ1A, ARHGAP20, KCNJ2, ATP2B3, DCST1, FOXO1, DOCK9, RIOK2, LARGE1, KANSL1, CCDC85A, PLPP2, ATG2B, MYCN, SMARCD3, GOT2, CFAP20, VWA8, DNTTIP2, MBD6, TAF2, CACNA1I, ACTR8, GFI1, PAPLN, ATP2C1, HNRNPH1, CPSF6, NUP133, ATF5, FSD1L, ASPH, CACNG7, SQOR, LARP4, ANKIB1, UBE2E1, SSH1, SVIL, KLHL17, MKRN2, MOB2, MYH10, DENND11, B4GALT2, RAP1GAP2, TRAPPC12, SLC39A10, USP18, TUBA1B, BAALC, ELAPOR2, ZMYND19, CACNB3, TIMELESS, TGFBR3, EIF4EBP1, YTHDC1, EXOC2, SF1, MYO10, ANK1, C3, TMIGD1, SMARCA4, CSNK1D, RASSF1, TTC27, RAD54L2, RASSF2, TAF6, ZHX2, E2F8, BLVRA, RAPGEF2, NF2, ZFAND6, CALU, ZC3H13, PCBP3, CDH11, ST3GAL3, SLC2A12, KISS1R, PRPSAP1, SLC40A1, RPS19, GK, APEH, SARS1, HS3ST5, CFAP157, C19orf67, PEX5L, ISOC2, MCF2L, TESK2, STARD5, ELOVL1, DCBLD2, PTPRQ, KIAA0513, RAPGEF4, TTLL11, ASTL, KDM5B, TLNRD1, RASGRF1, ZNF879, AR, UBL3, PPP2R5C, GJA3, HNRNPLL, ANO9, ZNF462, ULK4, MPP2, BTAF1, CSPP1, SLMAP, MTSS1, CES1, KCNK9, DISP2, PLCB3, GRWD1, C1orf116, SRA1, SNAP23, SEPTIN8, PRKCZ, FPGT, PLBD2, GBGT1, TRIM62, DRC4, STXBP5, IFFO2, BRD8, CRTC1, MAPKAP1, FSTL4, NOVA1, NPY2R, STK4, RAP1GAP, ADK, EXOSC5, BTG1, GLMN, THBS3, HCN4, CCDC88A, ADAMTS7, MCRIP2, SMAD2, FNDC5, DRC5, IGF2BP1, DRC8, SLC1A5, BCAN, NABP1, BCCIP, GRIA3, BRAF, ARFGEF1, TIAM2, COL28A1, STYX, FIBCD1, C4BPA, CEP63, MACO1, TCF7, KIF3B, OLFM1, PCSK5, ADGRB1, CHRND, ELMOD3, TOB1, SPIN1, ADAMTS6, PPP1R1A, PIK3R4, AQP10, PLPPR5, TDG, PRKCA, CERK, CDC42BPB, CCDC90B, POR, LARP1B, BRDT, RASSF5, YWHAE, FHOD3, WEE1, TMEM263, PTBP1, TBCK, TBPL1, TPRKB, SEPTIN7, RNF220, SPTLC1, CPSF3, COG5, EEF2, SRCAP, SLC16A7, C2CD4C, ASPM, REEP3, ADARB1, CPS1, EEIG2, CCDC9, MCM8, NMT1, SPINK1, KIF24, BRSK1, ATP13A3, TMUB2, DENND6B, KDM3B, FPGS, FRAT2, RBM39, RLF, TAF9, HBZ, RNF182, PMF1, USPL1, DDX41, TFG, SLC39A6, TCF4, ZEB1, GRM3, MKLN1, TAF1, PIP4K2B, PPP4R1, UBE2D3, PKN2, ANGPTL5, CSNK2A2, P2RY1, UAP1, PRRC2B, DNAJB12, FAXDC2, ST8SIA5, PRDM2, TNPO1, INTS2, ZC3H18, VARS1, MTDH, HNRNPM, ATP6AP1, SAP30L, DENND2D, GIN1, PON2, FAU, DCAF17, XBP1, GSTCD, ANKRD52, HIPK2, NR2F2, TMEM175, RNF212B, TRIM47, VBP1, RGS2, CCDC169, GRINA, TFAP2A, PELI2, CABP7, PPP3R1, CSK, RNF180, FGF10, ZCCHC14, MCTP2, RIPK1, TNK2, TTC5, STIM1, LRRC3B, ARHGAP24, ABCA12, FAM13A, SNAP25, DLG2, MTO1, IPO11, ASB2, UBE2E2, DNAJC3, IFRD1, PMM2, FAT3, DPYSL3, HSP90AB1, GLRB, BANF1, DYNLT1, TUBD1, GATD3, TM9SF2, CASP8, GARS1, NSUN5, IGSF3, INPP4B, FGF12, ADCY2, TNNI2, DPH3, ARG1, PGAP2, COXFA4, MYLK, POLR3A, WDR5, PLPPR4, PFKFB1, BAG6, CIC, DARS1, MED15, EXOSC9, CHD9, ZNRF3, METTL8, BMI1, TTC3, GPR143, BCL2L1, HHATL, EIF4A1, CSRP3, AQP1, FN3KRP, ANKRD28, WDSUB1, ZIC1, EML1, UIMC1, MED16, MID1IP1, MAX, WWOX, NAT16, KRT18, LRRC8A, SLC12A5, LDHB, CEP162, THAP12, TBC1D9, TMEM68, SCAF4, MRPS31, COX14, SPR, L3MBTL4, ZFPM2, NOMO1, HSPA9, GGA1, BCORL1, ZNF236, TRMT1, CRY1, DNAJB13, PPP2R2C, PAPSS1, TSHZ1, FAM177A1, TSC1, CAPN1, SCN1B, MRC1, HEG1, VPS13D, TBL1X, U2SURP, MED13L, GLS, DCTN1, POU2F1, PIWIL2, ZMAT4, C8orf74, MRPL51, LGALS1, AADACL3, RFNG, EPB41L3, SLC18B1, CD99L2, LOXHD1, MYCL, RAB6A, TM4SF5, NFIL3, ABLIM3, LYVE1, FHL3, FUT9, ADAMTS10, SMARCE1, C1GALT1C1, ZNF41, KDM4C, OSR1, RAB8B, PLEKHG4, BCL11A, PARP14, BCKDHB, GPR137B, KHSRP, PBRM1, GDE1, GBA3, ADGRG4, GNB4, GRIN1, SUN1, SHF, E2F4, BATF3, NR5A2, CARD14, HTATIP2, AEBP2, CCDC134, EIF4G1, OPTN, RAB39A, SLC4A11, ANKRD34B, MYT1L, HOMER3, YPEL5, ZBTB5, B3GNT3, SIRT3, MYO18A, EEIG1, ZNF638, AZIN1, PROM1, ARID2, TSPAN13, KMT2B, TIMM50, HSP90AA1, PTGIS, MYO5C, ATRIP, XPO5, MYOM1, MCTS1, DNAH5, H3C14, FLII, HEMK1, GNRHR, FSTL1, MGA, SNX2, TNNT3, TYRP1, MIDEAS, SLC25A37, DIP2B, GALNT17, ETHE1, BMP1, RNF170, IZUMO1, PARD3, CREB1, SPATA22, GTF2A1L, EPS15L1, WDR37, RPL21, ACO1, HARS1, MED13, RAD54B, AK6, SATB2, LRIT3, ANKRD66, ERBB4, FBXO41, SIK1, MTUS2, PPP6R2, FABP6, GRN, PTPRO, USP2, TESK1, PHF8, TM7SF3, MRPS28, ENDOD1, MEIOC, SLC45A4, RAB11B, CIROZ, ARHGAP26, GSAP, OLA1, BHLHA15, TCEA2, LRSAM1, ARFIP2, ACSL1, ZFAND3, ARSB, GON4L, SINHCAF, GET1, NCSTN, PRDM10, PCGF6, SPMAP2, MIS18A, LCMT2, ADSS2, ENDOG, ATF6, CASR, PPCDC, CLPTM1L, KCNK10, GOSR1, PHGDH, GEMIN5, GRM7, CCM2L, LRIG2, ZNRF1, GABRR3, TRIM24, CACNG4, ZNFX1, ANKS6, AFTPH, GPT, NPR1, UBE2L3, PYCARD, DPH7, ITK, CYP11A1, DIDO1, ABCG2, ENO3, XRCC4, HYOU1, NECTIN3, TCP11L1, ARRB2, SLC39A9, RIPK4, AAMP, ADGRG3, GSTO1, THSD7A, MFSD2A, CDK7, CRTAM, PTDSS1, AKAP13, CORIN, CTSK, STIMATE, ST8SIA3, FRMPD2, NEDD8, BICRA, MTHFD2, ANKH, DRC9, LRRFIP1, DNAL1, SEMA4D, INPP5K, UBE2Q2, MBD1, TLE3, TRIM16, KIAA2013, PXK, WASHC4, MON2, CNOT6, CACNG1, HLF, GCDH, MORN4, NOXRED1, DBI, TMEM117, ADRA1A, NR3C1, WBP2NL, FAM221A, PID1, RPL10, CARS1, TAF7, THUMPD3, FUCA1, PPIF, PELO, GLOD5, ZBTB2, OSBPL9, MPI, MYT1, ST3GAL2, MCAM, LRRC42, FASTKD1, SH3BP5L, HIP1R, FES, SH3PXD2A, CHAF1B, ABCA1, ENOX2, REEP5, RACGAP1, UGT2B17, PLBD1, CDC45, ANOS1, SBNO2, NAMPT, FBH1, MCAT, USP49, RASA3, DNAJA2, ZNF536, MAL2, ELP2, PER2, SKIC3, SRBD1, MMD2, AKR1B10, WFIKKN2, PLTP, SPON2, TUBB, USP12, ATP2B1, BAHCC1, CDKN1C, SMG6, GGACT, TUBB3, ADAMTS3, TALDO1, MIOS, FAM120B, CNN3, DRC1, HIPK1, TP53I11, ARL2, DOT1L, GBE1, FNIP1, PAPOLA, MTNR1A, GGT7, SLC25A38, TLCD3B, ACBD6, SUPT6H, SMARCD1, SGPP2, KDM2B, LAYN, SULF1, MYADM, KATNB1, TCERG1L, SPAG6, RPS27, EXOC6B, WDR77, SOCS5, DDIT4L, YRDC, RILPL1, RAB39B, SH2D3C, BRIP1, LSG1, MAOA, SAMD9, CRELD1, RPS6KB1, FAM174C, SNRNP27, NOB1, ATP6V1C1, ABHD8, MSH2, NOTUM, ZSWIM6, PDXP, GATM, B3GALT2, TUBB4B, PLXNA2, ZNF143, PRMT2IP, SNAI2, CCT8, ATG4D, PIK3C2G, POGZ, SLC25A36, BAG4, FTSJ3, ZNF513, CCNB1IP1, E2F2, RAP1B, RUSC2, BFSP2, FAM174B, MYO9B, LIPA, WDR20, F3, STT3B, FMN1, RAB38, LIMA1, MPZL1, WASL, DAPK2, UGT8, SDF4, PRCP, MMP15, PIGV, LRPPRC, SYNPR, MINPP1, TAF4, ARHGEF28, ARF3, TIRAP, TRIM39, OPRM1, AIMP1, PLAGL2, HAS1, MEF2A, JUN, LRRC34, WBP2, MRPS6, TNPO2, NHLRC2, RFX6, TERB2, ALG8, NLE1, CNTNAP5, UCKL1, PFKL, TPD52L2, KANSL3, BNIP3L, ACIN1, AP4M1, CEACAM5, FBXO33, NBR1, KIF1A, RNASEH2A, FAM222B, ACSBG2, SH2D1B, PRKD3, LRRC38, MSI1, DYNLL2, GLI3, PAICS, NSF, DGAT1, TRAF2, SV2C, NLRP12, PAXIP1, LMTK1, CACNA2D3, RPS26, RABGGTB, ATAD3A, SLC41A2, EFL1, TCIM, HPRT1, ORMDL2, GPBAR1, TNNT2, PAIP2B, BMAL1, DNAJA3, ELAVL2, NAPRT, TECPR2, PARP12, BAZ2B, DVL1, SNRNP200, SF3B1, VAMP2, ELL, FNDC7, CCNE2, GDA, ABCB11, COLGALT1, OPRK1, CCDC106, SDCBP, MIS18BP1, MATR3, ZNF281, CERS1, WAPL, PKM, SLC5A7, PRR12, GNAI2, DPP6, PHIP, CLP1, SUCLG2, MCM9, TNRC18, SPTBN1, ANKRD12, KCTD1, MND1, STMN4, GADD45A, GTPBP6, CD9, SORCS3, PPARA, CIRBP, EFR3A, BHLHE40, NPAS4, CCSER2, AMPD3, PACRG, C2CD5, CYP2J2, CISH, CACNB1, IPO13, NLRC3, PXMP2, NOC2L, HAUS5, CEP85L, ATP9A, ADISSP, UCK2, QARS1, ARL6IP5, PBXIP1, EXOC4, TENM2, AARSD1, FKBP14, WDR54, MAPRE2, DNAH3, SGMS2, EIF4E3, SSR3, RUNX1T1, SRP68, NPRL2, GATC, ZCCHC7, CHADL, DHX8, CTSA, MKS1, SUPV3L1, ATAD1, CCDC18, KIAA1614, FUCA2, LARP1, FKBP8, IRAG2, GNG13, NEMF, DENND5A, PALS2, SDF2, CTNNB1, DBR1, C1orf21, METTL3, FRRS1, DDX19B, ANK2, MYF6, PIN1, CUX2, TMPO, CSPG4, TRIM25, GTF2IRD1, NEURL1B, MSMP, SLC25A12, FXYD6, SEC16A, CFAP97, ZNF436, FIS1, ACAN, REPS2, TUBGCP3, RECK, HPR, SRRT, SHISA6, DLGAP4, TOMM5, DAGLA, WIPI2, TRIM37, PNP, ZNF292, KCNC1, OSR2, PAF1, KIAA0825, GFRA1, PITPNM2, FRY, UBE2A, NARS1, BTG4, USP22, PDE3A, OSGIN2, GAPVD1, PIGN, SYNE1, MUC2, VPS13C, NET1, MS4A4A, ZNF280D, ARID5A, IL16, XIAP, CNGA3, CIDEB, SLC25A24, MMD, SCRIB, KCTD3, VPS33A, ALDH3B1, VTCN1, PGAP6, HUNK, CPEB1, TMC7, ARL9, SZT2, CYB5A, XPOT, TAF12, C1QTNF12, BRPF3, DDX6, CTTN, PGBD4, CLDN4, NUDT8, KAZN, TAF5, SETD1B, ARFGAP2, CLTC, MYB, KCNQ5, HNRNPA0, ADTRP, EXT1, RYR3, IGLL5, FARS2, RADIL, RELCH, TMEM214, KDM7A, MYC, ESRRG, ASCL5, CXXC5, MYO5A, RUNX1, TTC4, OXR1, TMCO1, BTBD17, SCYL1, SLC8A1, DPAGT1, TRAPPC14, TMEM94, HOXC13, CREB3L3, QTMAN, DLG5, TSNAXIP1, USP15, SPSB4, CBX5, RGL1, SLC4A7, BPTF, CD163, PTN, VAMP1, SLBP, LSM14B, GPSM1, AKR1A1, SHOC1, ZNF85, CECR2, AAAS, FLI1, ANO5, CETN1, CDC42BPA, CACNA1B, TMEM179B, USP44, PPM1G, SEMA4G, SLC36A1, PGGHG, RFT1, KIF5A, CRAT, RPS27L, EIF6, NUDCD3, NEURL1, ITIH3, FAM110B, MYO7A, MRM1, DDO, AP2M1, PIEZO2, SLC7A5, RARG, WIPI1, PDE4D, GLT8D2, H6PD, NME8, WDR7, INTS3, KRR1, TUBA1C, ATG16L2, STAM2, CCDC33, PROP1, SLC6A7, RRAD, PITPNB, SDHB, GNPDA1, DES, KPNA4, COL24A1, ANP32B, TESC, PHYHD1, SAMD10, ERGIC1, SYNGR3, SPARC, CEP126, SLC6A13, UTP23, MPDU1, RUNDC3B, CEP104, GPR155, JUP, BTBD8, ARGLU1, MSI2, PARL, LDLR, NOP58, OR5B17, ESRP1, SPTBN4, DENND4A, OR11A1, HGFAC, SLC45A2, WDFY3, EIF3J, SETDB1, NRXN2, SERF2, PPP1R7, LNPK, LRP8, EFNA2, HSPA8, MAPK8IP1, NT5C1A, RSPH3, NEDD4, TRIB2, PTPRN, ZFAND1, MAP3K7, SLC67A1, MAP3K15, NEO1, SOCS1, DCST2, DDX31, FOXE1, IP6K1, DNASE1L3, SH2D4B, B3GALT9, USP4, ARIH1, EXOSC7, INTS6, ELMO2, AXIN2, EEF1B2, LMF2, ZFR, DCTN3, ISLR2, CFAP251, NCAM1, CYP2U1, RNF31, PHTF2, SLITRK6, TENT4B, TCF7L2, SBNO1, CD82, ATP10A, ITGB1, BACH1, ZMYND11, CELSR3, MRC2, MBNL1, CSMD3, SEMA7A, EFHD1, EFHB, FBXO46, DNAI1, PPRC1, TBC1D10A, OSBPL5, GPD2, SPTBN5, IKZF3, MRPL18, GLCCI1, POLR2A, CNTFR, C17orf67, MNS1, ZNF160, UPP1, UBTF, C7, SUSD3, CHSY3, MYO1D, HEATR5B, PDIA5, HES1, G3BP1, KLHL5, USP33, CMBL, NTNG2, RABL2B, ACCS, FNBP1, TMEM47, DNM1L, PSMD5, FAM76B, SIPA1L3, LSM1, PLD2, RELL1, EIF4ENIF1, VASN, TIMM21, UTP4, DPYSL5, RBM33, SIRAL1, DNAJB6, NRG2, ARHGEF40, EIF2AK3, ALPI, C1D, PHB2, ETS1, LGALSL, SHPK, APOL3, BCAS3, UXT, CLIC5, MGAT2, NPL, ANP32A, NPDC1, ADAMTS13, VPS35, GAA, UQCRH, RAD1, TCF25, MGAT4A, XIRP1, ARMC8, EPRS1, CCNL1, PAQR9, ASIC1, ADCY3, ITPR3, FAM222A, SUSD6, KMT2C, ARB2A, ATP6V1A, SMC1A, GSKIP, NIPSNAP2, IARS1, UBN2, XYLT1, RPLP2, HSD17B6, EWSR1, SLC24A3, TUBA1A, MAST1, PLEK, HUWE1, CAVIN4, CRABP2, MBOAT2, CAMSAP1, ATG9A, ANKZF1, NTF3, AKIP1, CELF3, FRMD6, CINP, TMDD1, TRPV1, SIAE, NMD3, SMG7, PRPF39, SPEN, AFF4, RASSF8, PCBP2, FOXQ1, KIF17, VDR, TSKU, TANC2, ARHGAP10, RBM26, MEX3D, DNMBP, NRAP, GCH1, SLC30A4, TRIM23, ZSWIM5, RASGRF2, UBL4A, SLC41A1, RAB5C, INTS14, KMT5A, COX6B1, KIF2A, SSUH2, TTBK2, DGKZ, MAP9, PA2G4, IWS1, UBE2G1, CEL, PPDPF, CDKL5, LRP4, LPAR4, PSKH1, NXNL1, PCDHAC2, SPATA13, NPTX2, SUN2, RBM25, ELF4, DDR2, HECW1, CDK17, COX20, PREPL, ARHGEF1, MAP4K5, PLPP1, MORN3, MAFK, NUP37, C12orf43, DGKE, INPPL1, GALNT2, FIP1L1, SH3GL1, SLC11A2, RNF40, LAMP3, SWI5, SLC35H1, PPP4R3B, SLC15A4, PDE4B, TMEM200A, SGSM1, SALL2, FAM53C, JADE1, CXADR, ALDH1L2, SLC2A1, TARBP1, SLC16A6, HINT3, NEFH, NFKBID, DOK7, HOXA3, FBXW9, SURF4, STAT1, TFE3, MXD1, ZNF622, SEMA6D, FAT4, CSDE1, CHD2, GOLGB1, CTC1, IFT74, LPCAT1, DLGAP2, AGFG1, DHCR7, PURB, GGPS1, ACMSD, SMC1B, PIR, RASD1, GNG10, PATL1, DYNC2H1, TMEM62, HSD17B12, SMS, SDR42E1, ACHE, ZDHHC4, SIN3A, CANX, PPAT, TTI2, DUSP5, YME1L1, SERINC3, TSTD1, ENPP4, BDP1, RBBP6, TMCC1, ARMC3, ZC3H12C, SPTAN1, IL1RAPL2, CCDC85B, NCAPG2, RXRA, RAB11FIP4, IL1R1, VTI1A, RBSN, HELZ, GRAMD1A, PCDH10, LENG1, KLHL10, ZDHHC3, ADGRF5, TMEM63B, NOA1, NPTN, TMEM150A, LYG2, PRDM1, ACSL4, NUGGC, PKD1, INSIG2, RPL18A, TPM1, LEF1, NTMT2, MTUS1, F9, NEFL, ABHD18, TMT1A, ELP1, PPT2, RBM5, MAP3K10, RARS1, L3MBTL3, SPTLC2, TAF8, EIF3F, DDX56, SLC22A7, TEX264, ST6GALNAC2, KLC1, ARRDC3, FNBP4, EIF4E, FRAS1, MYO3B, DHX29, HNRNPUL1, GABRB3, PHLPP1, CNNM4, EVA1A, VEGFA, SLC25A6, EVI5, DOCK3, GNA13, MAPK13, CYP26C1, MINDY1, TAF4B, METTL17, ATOX1, RPP25, ELOVL4, HEATR1, DRC11, CTBP2, FOXJ3, CREBRF, MRTFB, IQGAP1, GTF2H2, CLASRP, HMOX1, STK17A, CD164, KCNK1, TRIP13, ROBO2, NAA50, SMIM15, POLA2, AASS, DEPTOR, ARID1B, CHAF1A, CKB, POU3F3, KLF9, SLC5A8, PLCZ1, PANK4, SSBP3, RHOBTB2, FNDC3A, GTSF1, PIM1, RPS23, FAM216A, RGR, POLE, DNM1, GDPD5, HORMAD1, HECTD2, P4HTM, NID1, HDAC11, CNP, REN, ARL5B, TGS1, DNAI3, CILK1, YAP1, TRADD, USP6NL, RPL4, TMEM151B, NUAK2, CDR2, NGF, VCAM1, ULK3, RGS3, WDFY1, KHDRBS1, HK1, VPS13A, SRGAP3, CEP192, BCAP31, NCBP3, INTS12, CTSC, PLXNB1, RHOA, SEC24B, GCNT4, NTN1, MYOM3, FARP2, PROX1, EEF1D, UBE2V2, KRT13, TFAP4, USP37, PIP4P1, SIAH1, MLLT6, TIPARP, RXFP3, GLCE, KLHDC4, PSME4, KANSL2, SPEF2, HYDIN, EGFR, CNST, NCOA5, IGFBP5, TDRD7, E2F6, FGGY, ZNF827, DNAJC11, GJC1, NGB, RSBN1, LRBA, BIN3, MTHFR, LONP1, CCDC125, DPF2, MFSD8, PPARG, NAXD, ZDHHC6, KDM2A, HCN1, NDST4, SLC49A3, HIVEP3, SYT1, KLF5, GTPBP1, TTC39B, GPRC5C, MRPL35, SULT2B1, UBE2J2, GEMIN2, MCU, TSPAN4, SACS, ZFAND5, STK36, MGAT1, PAQR7, CIAO3, TSPAN5, ZNF250, HDHD3, DDIT3, FOXD4, TXLNG, ZNF484, RAB26, NAA15, MOSMO, KDM6A, PHYHIPL, ADIPOR2, HOMER2, TET2, EIF4B, SLC25A23, SLC25A26, ARHGEF12, WNT8B, BICDL1, MIA3, INO80D, USP48, DISP3, ALS2, RCBTB1, PRDX1, CCDC124, GRIPAP1, PDE4DIP, PCNA, GRAMD2A, PAN2, LRRC32, SULF2, CDC42EP4, GOLGA2, EXO1, MXRA7, CHN1, FIRRM, DDX10, S1PR3, TMEM184B, EZH2, KMT2E, EPHA5, SLC16A2, CFAP206, ELL2, KNG1, RNF130
Column: Table3.xlsx-rLH_vs_saline-Gene_Symbol_Hsap

Genes (556): DGKH, CYP27A1, HECA, CLDN4, SLC8A2, MEGF9, DCST2, SIAH2, C10orf88, RPA1, KCTD15, CAMSAP3, TMEM82, DENND5B, BNIPL, FGF12, SLITRK6, GAA, H2AC1, RPS3A, DPAGT1, EXTL2, CHST12, NDRG2, DLG2, CDH11, SPCS3, DORIP1, KCNH4, APOB, MICU3, TK1, WEE1, OPN1LW, SLC5A6, MTCL3, ARHGAP10, ERBB3, RPL4, HSPB1, MT-CYB, HYKK, MYBPC2, DDO, USP6NL, GPR37, SMIM29, RPS4X, CREB3L4, CHRNA9, OR2K2, DCPS, SMAD2, NTF3, TMEM184B, HBZ, TNNI1, PLB1, NEURL1, ADAR, SLC4A5, AGXT2, MYO18A, DDX5, GNAS, GNG10, TSC1, RUNX1T1, ATP2A1, STT3B, ADD2, CRTC1, LYG2, PDCD4, ADGRD2, CCT2, TNNT2, MIA3, JAZF1, ZNF865, DRC1, PPP1R3C, STRA6, SLC67A1, MAP3K3, SCRIB, DTX4, PDE11A, FDFT1, CEP70, SLC4A7, ASIC2, DENND11, RIOX2, MMP17, CTSS, TMEM62, FAM76B, KRT13, MYO7A, RIDA, GPT, ITGAM, FIGLA, MYADM, TTR, PRKCSH, DNAAF9, NPAS3, ATP2B1, MCTP2, PHF12, SYNE2, CRYBG1, SLC27A2, GJC1, SLC2A1, MAMDC4, HINT1, F10, RNPEPL1, EPHA5, WDR47, ADHFE1, CEP76, RAP1GAP, JAKMIP3, SDK2, PON2, SLCO1C1, SPTBN1, USP42, PTPRR, FOXN1, RNF19A, CEP170, GGA1, CHRND, F3, SH2D4B, IMMP2L, POGZ, KMT5A, MYT1, ANK1, LCP2, KCNK2, NUDT4B, DCLK1, RPS15A, PITX3, TRIM25, FBXO32, MAT1A, NOXO1, MGA, TBC1D10A, PITPNC1, PGGHG, CLYBL, NPTN, INA, DLG5, EGLN3, AARSD1, PHLDB1, PCDHGC5, NLRP12, SLC29A1, ARID2, PHYHD1, MYO18B, FAM222B, CD40, THUMPD1, ABCA1, HNRNPAB, EDEM3, INTS3, FUT9, SLC26A2, DDIT4L, DPYS, CERS1, MMP13, LMOD1, CYP3A4, ACBD5, PYGL, VLDLR, NPFFR2, SMARCA4, OSGIN2, CNP, CACNA1B, ANGPTL5, EFNA2, TRIM46, CETN1, LRIG2, PPCDC, CACNB4, ARL6IP5, ADGRA1, RYR2, IFFO1, F9, CAV2, BRPF1, SYT12, RAC3, GNRHR, SOCS7, MYO1D, ABCG2, PYGB, SPR, MINK1, ZNF287, CPS1, FBXW7, PIEZO2, TMBIM1, CD9, RPS6KB1, SLC39A11, GBA3, HAPLN3, SCGN, PCDHAC2, CBX3, SMARCD3, KCNV2, SLC16A2, GADD45A, RAP1GAP2, SMPDL3B, SLC44A5, GRM5, RGS11, SLC22A6, PATZ1, MYB, TMEM132C, TMC2, ECH1, LPP, SETD7, COQ3, TTBK1, STX11, OR52D1, SEC14L2, KCNQ5, CPNE3, UPP1, SHISA3, OXR1, MYH11, MSTN, CASR, ZNF568, TMED1, OR11A1, POC1B, PLCB3, FBXO41, KLF9, TAPBPL, VIPR2, PTPN11, SYCP1, TSNAX, CCDC142, CCKAR, AEBP2, CCDC178, HIC2, ATP10B, NRBP2, ANGPTL2, CIT, DAPK2, CXCR1, CRY1, FNDC5, KCTD14, SARM1, RADIL, NPTXR, BMP1, CASP8, EEF1D, KATNB1, FAM174B, ZNF395, IGSF10, PCOLCE, L3MBTL4, RASSF2, INTS15, ARHGAP26, ZHX2, PLPP1, EPB41L4B, RPL34, CASP7, FAM117A, STRN, TENT5C, ASAP2, SLC25A14, TRPV1, SDR42E1, SV2C, ITIH5, SLC4A11, SEC14L1, RUSC2, KRT18, NCOA5, LINGO1, DNM3, ZNF529, DSCAML1, IMPG1, ALAD, PKD1, DRD5, SMIM30, NR5A2, PXK, RNF41, SPTBN5, FGL1, KMT2C, CYTH4, PDIA5, SLC17A6, USF2, FOXK2, KCNQ2, GLT1D1, CDYL2, OR52N5, ATP6AP1, MAPK8IP1, COL4A6, BHLHE40, PNKP, APBB1IP, RNF215, SELP, SEBOX, SULT1A3, ARMC6, EPN3, LRP4, ZNF804A, PRCP, PALS2, TMEM145, UGT3A2, TAP1, ETFBKMT, ARID4B, ADGRL2, MRPL46, MEF2A, SLC16A12, ARHGAP39, TRIM35, TOMM40L, ELMO3, INTS6, THAP11, SLC52A3, MPRIP, PCGF5, ORC2, ACO2, CETN2, KBTBD3, NECTIN3, HELZ, DNAJC4, MPL, CYB561, KCNK9, SETD1B, STMN1, MIGA2, NUAK1, SYNE1, TIMM50, OSBPL6, STX12, SLC11A2, ORC5, FAM217B, NCKAP5, DCDC2, TMEM41A, UBR3, EPHB4, TMEM198, CA4, CSF3R, TRMT2A, CYP2A13, ZFYVE16, CACNB3, XPOT, TMEM35A, OGDHL, CCDC170, ZNF362, DISP3, LRSAM1, DUSP8, ATAD2B, CHRNA7, TP73, AFAP1L2, SEC23A, RAD54B, FAM161B, SULT2B1, RASD2, TFB1M, TAF2, FNIP1, TEX47, ARPIN, SMAD1, TMX2, ARHGAP6, CSTF1, CNGB1, PDZD7, AQP4, FAR1, F13A1, SLC46A3, PSTPIP1, NPEPL1, NLGN4X, NIPSNAP3A, DES, CACNA2D3, RNF130, MCCC2, SULT4A1, GRIN2B, UAP1, AKR1A1, NWD1, STXBP5, DYNLL2, SLAIN1, BICRA, POMGNT2, PELI2, DAO, COL4A1, ANO9, PITPNM2, MAPRE2, COPZ1, CLPTM1, CSAD, PRKG2, SEPTIN5, PMM1, CAPN2, KHSRP, LPIN1, RBM44, NLK, LHFPL3, CNTNAP4, H6PD, ANKRD13C, DUOX1, RPL18, BBX, IL17RA, MPP2, MAST1, RILPL2, TMEM256, COPB2, SPTBN4, ARHGEF33, LRCH1, STK4, NUGGC, POGLUT3, CPLX2, RPL8, OR5AR1, C8orf76, KLHL26, NEO1, METTL27, TNIK, ARFIP2, ESRRG, ABHD18, BRMS1L, KIAA0513, C1QTNF12, NSMCE1, SYP, CAMKK1, GSTCD, TUBB, UCK2, NEFL, KLF6, ZFPM2, SH3YL1, COLQ, ZNF513, USP3, PDE3A, CAPN1, CGAS, CEP126, YME1L1, GPR155, TMEM94, ANKRD34C, EPB41L1, IP6K1, FKBP14, DCXR, NHSL1, KIT, MXRA5, YTHDC2, ADCY2, HINT3, UGP2, ATXN7L2, UNC13A, SMARCD1, DNPH1, MOGAT2, SAMD9, BANF1, CNGB3, TUBA1B, CYRIB, BIN1, TECPR1
Column: Table3.xlsx-rLh_vs_rFsh-Gene_Symbol

Paper: PMC12171224
